Source: Rummagene, which extracts columns of genes from supplementary tables. Genes are given as human symbols even where the study used another organism, and not in the table's order.

Genes (21): HOXA2, EYA3, HOXB6, GAPDH, HOXA5, HOXB3, HOXB5, SESN1, HOXA7, PRDM2, NFIX, HOXA9, HOXA4, HOXB4, HOXB2, FOXC1, HOXA1, HOXA3, GGT5, HOXA10, HOXA6
Column: 41375_2025_2593_MOESM1_ESM.pdf-1-Gene

Genes (135): NRXN2, SCARA3, FNBP1L, PRDM2, SELENOP, ST7, MAP3K21, MT-ND4, FBXL14, FKBP14, CAVIN1, HECTD2, GTSF1, MAPK12, LYRM1, FBN2, USP54, STARD4, RAB21, PRODH, PITRM1, TOP1, PCGF5, DLG5, HOXB3, HOXB9, TP63, RHPN1, HOXB7, CASK, FAM169A, ARMC9, H4C11, ZFYVE9, RASSF6, ST3GAL4, APOL6, PLPP1, PON2, AEBP2, ALDH1B1, BLVRA, ISYNA1, CBARP, CACNA1H, AGXT, PKN3, CDC42EP4, NPAS1, MDFI, MTF2, DDX60, RHOBTB3, TNNT3, ANO7, DNAJC25-GNG10, NME3, RGS11, DCBLD2, TMEM184A, CT45A1, HOXB4, CPNE2, SNURF, PLEKHA8, HMGN5, NUP214, SESN1, DNAJB5, HYCC1, PEMT, NTHL1, RERE, SLC5A10, MPZL1, BSPRY, MDK, PEAK1, USP31, NKX3-1, TULP4, CTSW, PABPC1L, HERC5, GGT5, AIF1L, NPTX1, CCDC50, MAPK8IP3, CCL28, ARG2, EIF4EBP3, RAP2A, FBXO44, SMPDL3B, WASF1, ARHGEF5, ZNF483, KATNB1, KRT17, SH3BP4, BCL2L11, COL4A5, FAM135A, NR6A1, ICAM3, ZNF230, EYA3, NFIX, ADGRG3, ASB13, S100Z, SP140L, MRPL11, UPRT, MMP15, FOXC1, CEP57L1, CACNG4, SAMD10, PRDM16, TRIM16, QTGAL, ATAD3C, RGPD6, BAIAP2, SNRPN, HOXB8, RPLP0, LAMA5, MACC1, MRFAP1, BMP1, SPINK2, ZNF704
Column: 41375_2025_2593_MOESM3_ESM.xlsx-kernel_more_0_105-Gene_name

Genes (1693): EOLA2, NXPE3, COL17A1, MECP2, ZC3H7A, ITFG1, CNOT1, EPB41L5, FAM89A, EZH2, ATG16L2, RINL, PLK4, ALDH3B1, DNAH5, ADGB, TMC6, ADORA2B, GATAD2B, ERO1B, SNUPN, SLC40A1, TBC1D31, RANBP2, PAIP2, RIMBP2, ACTG1, FOSB, ACSL4, GUK1, PIWIL3, DCBLD2, ICMT, UBE2D2, EGFLAM, BCAP31, INTS3, TAF1, TPRA1, DEF8, MATR3, POLGARF, MGAT4B, BSDC1, CYTH4, SMYD2, YPEL3, R3HDM2, CAPN2, AP3M2, FBXO9, TAB2, GPRIN2, CPZ, ZNF121, LOC102723971, KCNK1, EIF4ENIF1, CCDC73, C2orf80, MED6, NAT10, E4F1, HCAR2, PDC, LAMA3, SCAND1, ALDH7A1, EFCAB3, MARK1, VILL, ANO8, M1AP, COPG1, ZNF454, SLC26A3, FUS, MTPN, UROS, BCR, GMEB1, EXOC3L4, CCDC47, IPO5, METTL15, CDK6, ARID4B, ATP6V0A2, MUC6, THOP1, TASOR, RPH3AL, RIPOR2, CARMIL3, CD84, GNAT1, FANCD2OS, MMP24-AS1-EDEM2, PPARG, DNAAF6, PTTG1IP2, ZP4, GRAMD1C, CA9, CAD, ACO2, DOK3, GALNT10, BDH1, BBS2, GIGYF2, RRM2, SCAP, ALMS1, CPLANE1, RBL2, CHID1, ABCC3, PITPNM1, OR4E2, FGGY, ARFRP1, TOP6BL, PPBP, BANP, LOC105378947, EFCAB13, SPAST, PPIH, TTLL10, FADS2, DDI2, HDAC6, FAM13C, SHPRH, ZNF732, CCDC12, SLC25A19, GALNT1, CDC45, KRT79, RFPL1, TMIE, FYN, ZSCAN32, GNS, BCL7C, DNAJC28, ZBTB11, LANCL2, DNAH10, TBC1D30, NTHL1, COCH, UPF3B, HDAC4, PRKAR1A, KCTD13, USP20, TEX13C, KLHL10, VPS53, MAP4K3, EYA3, PPFIA3, PALMD, CLTA, VXN, IL18RAP, BPNT1, ARL6IP6, ITGAE, ALG13, NDST1, TSPAN16, GSTP1, DLAT, RWDD1, DPP8, TRIM8, KCNN4, BTN3A2, ZNF785, CLDN6, IGFN1, SRSF11, LMF1, MARK4, HMGN2, ACTN2, BTBD1, MYSM1, XCL1, AKAP1, FRMPD3, TNR, SPATA31F3, ZFAND3, PHF1, UFD1, PEX19, PTPRU, USP33, CLDN2, ALG9, POLA1, B4GALT6, ZBTB8B, ZNF678, PSKH2, CAV1, MYL3, NFKBID, RBFOX2, DYDC1, MRTFB, WDR91, NAA35, KIF25, RACK1, AP4S1, HS2ST1, SETD1A, H2BK1, NEK9, OSBPL9, S100PBP, ZDHHC8, TBCD, LAMC2, NPEPPS, MAFK, SAP30BP, ARMC9, PIK3R2, SLC16A1, SIPA1L2, ZDHHC7, DPYS, IL23R, HACL1, TNNC1, SEMA7A, NUP42, EMC9, OSBP2, URB1, SSH1, PSD, ARIH1, CCR8, LNX2, AMPD3, LIN9, SLC25A13, TMEM115, SLMAP, NEB, FOCAD, RNF24, GRIK5, DBN1, C1QTNF3, CUEDC1, SLC41A3, AK7, ATP11A, MYO15B, CARD10, NR2C2, SNRNP200, MORC4, NMNAT2, HNRNPLL, USP9X, IGFL2, GPR15, POP4, PCNP, SEL1L2, NOS3, GPR18, ACBD3, GRHL1, AEBP2, NCAPD2, SIGLECL1, OSBPL7, CLSPN, TTL, OGFOD3, CIMAP3, COG4, WDR26, STOX2, ZNRF3, SERAC1, SSTR4, CEP43, HK1, REST, GGA2, DPF3, TCF12, ATP13A1, SOD2, ZDBF2, CLTC, CRYZL1, PHACTR1, HBS1L, KRABD3, HTR5A, DNAJC6, SACK1G, TOP1MT, CEP83, TRPC1, C18orf21, PLCH2, WWP1, EIF3L, SLC2A5, STMND1, HSP90AA1, KRTAP8-1, COL1A1, CALB2, PTPRF, WNT5A, LIMK2, MYG1, WDR37, TSEN15, PRUNE2, SLC17A6, MAPT, UBE2A, CEP112, TFPI, LRRC37A2, CSRP3, NKAIN1, H1-2, RGS3, ARRDC4, TTLL4, CFAP20DC, LRRC20, ANK2, CLCN5, NUP85, PECAM1, GPRC5B, FBXO11, COL4A5, CORO1C, TMEM176B, SMG6, COX20, UGCG, IQANK1, NCKAP1L, TMEM63A, TENT2, CUL3, RRP15, LCE1C, RPS19BP1, PLK1, SLC16A12, C12orf42, BHLHE41, POMT2, PVALB, VMP1, STRIP1, DENND1B, RIOX2, KRT85, SPEG, KCNJ4, PPM1J, CTNNA1, KCNH4, TDRKH, FAM151A, MORC2, SWSAP1, ANO1, GABRG3, KLHDC7B, OR1J2, SMARCC2, CNNM2, SCP2, UEVLD, SCGB2A1, MUC3A, PRR14L, PRSS12, S100A6, MROH7, EFL1, LYST, BORCS5, ZFAND2B, NUP210L, HNRNPA2B1, NDFIP2, CCDC57, NEXN, MITF, TGFBR3, ABCC9, H2AP, DDX28, DOC2A, LYN, NDRG4, LGR6, WSB1, FMN2, GCAT, UMODL1, TTC22, NLGN4X, ZNF461, MRPS24, CMSS1, SLC4A5, KLRC1, IL31RA, NCOA1, PHAF1, THUMPD2, SEC22C, SLC52A2, RPH3A, TAS2R41, SAMSN1, COQ6, SLC16A10, WASHC4, PDE11A, AGAP3, HMGCL, DDB1, KIR2DL1, MYCBP2, RPL7L1, PAXBP1, GTF3C2, TDRD10, EOGT, BCL9, XTBD1, TMEM184B, MYOM1, BOD1L1, EFR3A, CLASP2, CACNA1A, RPGRIP1, ULK3, CD244, ADGRL2, CNPY3, HYKK, ACSM3, HDAC1, SLC20A2, SUSD2, PRC1, ZNF771, ADSS2, SYNPO2L, GDPD5, TMEM120B, EHMT2, UBTF, BTK, WIZ, CAPN8, SNX11, SERPINI1, CNTNAP2, ACACA, SNAP47, CCDC34, TMEM167B, NACAD, CYTIP, GSTZ1, KDR, PTPRK, CASP2, CIRBP, WDR93, LOC102723750, LGALS8, FBP2, P2RY10, GON4L, LGI1, CFAP36, SSUH2, ERAP1, C2orf78, CSNK2A2, TPK1, CUX1, MAPK9, CEBPA, SYNE2, KDM7A, AGBL1, CDC25B, ADAM11, PANK4, GNRHR, ALAS1, NELFA, ZNF470, BAHCC1, C1orf146, KATNIP, ZFTRAF1, OR4X1, DOCK7, RAPGEF4, CCT7, PRSS50, BZW2, ASB16, PKIG, ACSM4, MEI1, ERGIC3, IQSEC2, STAG2, STKLD1, EXD3, SFTPC, RAB1B, BAG6, NXF3, VPS13B, NCKAP5L, PRKACA, EPB41, EXOC5, TRIM62, HPCA, ARMS2, OASL, NIP7, CDC37, RFX8, HEATR5A, GRB10, NEXMIF, SHFL, ARFGEF2, SERBP1, CPPED1, ASIC3, TMEM265, TSEN2, ASB8, ANGEL1, NOSTRIN, CCNB1, TEX10, ANKIB1, TTC23, EBLN1, MAN2B1, DMAP1, TMEM219, SREK1, DAP3, NPAS3, PLP1, RGS14, MOK, SEMA6A, HMCN1, ZC3H12C, ELAPOR1, CDC42BPG, NOM1, IFT56, TSC22D3, IGSF22, CAPN5, ULK4, RFPL4A, TTC36, FOXA2, ARAF, ARL16, SPECC1, SIK3, SERPINE3, RASGEF1A, GTSF1, ZNF302, SNX15, FOXP2, TRPC5OS, NUP205, IFT27, PTOV1, DCAF5, KDM4B, NOP58, STX12, YARS1, TBCE, NCOR2, EEIG2, FAM53A, DNAI1, AMY2B, OTUD3, DNASE1, ACADS, SPSB3, EHMT1, XRCC2, MEGF8, SLC30A7, C19orf38, CHI3L2, NUP210, MAPK10, ANKRD26, RAI1, ITIH1, FERRY3, ADAP1, SARS2, ALOXE3, VARS2, ARTN, UNKL, SUSD4, DHX35, QTGAL, TTYH3, PRR19, NSG1, TMPRSS2, F5, EPHX1, ACVR1, CSAD, FBXW11, PGK1, PRR14, PCSK6, MTHFD1L, MAP4, CAPN7, PPP1R12B, CLUH, MRPL33, RPS6KA1, OGA, FBXW8, CLK2, ALOX12B, SLC22A16, VGLL4, SLC25A14, RBSN, MTFR1, TRIB3, MRC2, SUSD1, UBR3, PUM1, KIF5A, FAM174B, POLN, ANKLE2, PCBP3, LY75, LAMA2, BAIAP2L2, OR7G3, PSMA4, GCNA, USP22, OSBPL2, SEPTIN9, B3GAT2, PREPL, HDAC5, CD248, RSBN1, NDRG3, SMYD4, SPIDR, NEK11, TTC13, FBXW9, PYGL, RTRAF, LUC7L3, YIPF3, PPIE, SORBS2, ENTPD2, AP3S2, ERICH3, NPRL3, DNTT, TNRC6C, CBFA2T2, CHD9, WAC, CALCOCO1, RBM33, PLD1, CYRIB, SMAP2, CECR2, DMAC2, NDFIP1, ABCG4, CEACAM21, SDF4, TOR1AIP1, HHATL, DLG2, PON3, ACOT11, PRDM5, CEP85, GPI, IFT122, SPAG9, AURKB, PI4KB, MAP10, NUMA1, MYRIP, SPSB4, SEZ6L2, VIRMA, FAM194C, ZPLD1, DOP1A, CATSPERE, SPRR3, GH1, FERMT3, SLC19A2, ATPAF2, MTHFD2L, ERBB3, TTC5, ITGAL, CALD1, MEGF11, NDOR1, CDC42, DNAJC8, CCDC157, LAMA5, ADGRD1, WDR82, ADAMTS4, CYP3A5, KIF3C, WIPF3, PLRG1, KY, LMAN1L, STAB2, SPTBN2, ERN1, SMARCAL1, CASQ2, SYCP2L, CERS3, PSEN2, OR2S2, ADCY10, BCAR3, SLC60A1, SPANXB1, LRPPRC, ERBIN, IPO13, SEC16B, DIS3L, YBX3, AIFM1, UBE2U, MTIF3, COL9A1, TTC28, MYBPH, CRTAC1, SAMM50, MICU1, NDNF, ANPEP, ACTR3B, SNX27, RTL9, ANKRD36C, FXR2, TRMT2A, ZNF93, ANLN, KANSL1, SERP1, ASB5, CALM2, PTP4A2, SLC60A2, RGS16, EMP2, MLC1, ECE2, ZMAT1, JAML, FBXO7, IGF1R, SP140, COL27A1, PRSS38, BRPF3, RPS24, UGT2B17, ZNF782, UBAC1, PDLIM7, SEC11A, SLC7A9, SLC44A2, FBLIM1, GDE1, UCHL3, DDX49, SEPTIN2, LMAN2, PCNX2, PRKCH, BBX, EPN2, DNAJB8, SUPV3L1, TMEM231, FGD5, CRTC3, ALG1L2, SCAPER, WNT4, REG3A, ADORA1, CT45A10, ATXN2, HFM1, SEPTIN6, COL16A1, GFAP, NAA40, KRI1, RALGAPA1, FRMPD2, KHDC4, MFGE8, STK11IP, RIN2, FAM193B, CRYGA, IQCF1, CCDC54, LEPR, RAB7B, MRPS21, IFNA8, CDK5RAP2, RINT1, IL36B, PLN, LIMK1, CPNE2, KMT2C, PDE7B, CSNK1E, FUBP1, PDLIM5, LOC124900388, GRIA2, RASSF5, ELOC, SPRR2F, UTRN, TMEM54, GALNT2, CHRM3, FANCL, RARB, MAPK3, CD160, SCAMP3, MBTD1, ZKSCAN3, MDM4, MYOF, EFCAB11, SAMD13, CCDC28B, USP4, UBASH3B, SH2D2A, USP47, UNK, PGBD5, STAT3, TMEM130, TMEM259, ZNF805, ATRX, SH2D4B, RCBTB1, SAMD3, KLHL20, RABEP1, PFN2, ARHGEF12, FLYWCH2, CADM2, GPR137B, FGFR4, COPS7B, NCLN, SNRNP40, ZNF385D, PRAMEF18, USP19, MRNIP, SHISA5, EPHB6, SEC14L6, COL6A3, TRIM25, SYNPO2, KALRN, DEFA3, MX2, TAOK2, MR1, P3H1, FBXO46, NRXN3, KCNMB4, OR10J1, NUP214, UBR5, ACSF2, ELFN2, CDON, HTR3A, FTSJ1, OR5AR1, LYPD6B, PRKAG2, KCNAB2, CFTR, TXNDC11, USP30, LAMA4, PARP1, BCORL1, PSMA5, UQCC1, CHIT1, PARP9, BPI, RGSL1, QKI, CACNA2D2, IRF8, SHOC2, TMEM145, SENP8, MBNL3, MSH3, LAGE3, WNK1, SLC9A7, RNF43, FOXI1, CENPF, MMD, LNX1, ILKAP, SLAIN1, SAMD7, AQP3, ENTPD4, STX7, KDM5A, TBK1, CCDC80, PPP1R12A, AKR7A3, KMT2E, CD164, CROCC, PCDHGA11, LYL1, ASB10, FLRT1, LOC124900275, SLC44A3, ABCA3, NBPF1, PRIM2, PLA2G6, MOSPD1, TMEM214, TRAP1, PPFIA1, COL6A2, ZNF224, WDR27, ZNF548, SLC24A1, SEMA3C, PKD1L2, CANX, ELP2, CPM, CLDN12, TMEM39B, PLOD2, OR5K4, ASS1, SLC26A2, PDE1B, TDP2, PDE1C, POLQ, CITED1, EIF2AK2, IGF2R, STPG4, YTHDC2, LAD1, BOD1, GCNT2, ZBTB17, TOP3B, SNX31, KRT17, ANKFY1, TXNL1, MINK1, HNRNPCL1, SLC9A5, SHE, HCRTR1, AMMECR1, TOP3A, L1TD1, GFUS, NPTXR, CNIH3, PDLIM3, MYO15A, RFX2, MRTFA, TBC1D10B, IL17RD, DIXDC1, SPMIP1, SLAMF6, PRDX3, SEC14L1, ARL6, ERCC4, SEMA4G, CLINT1, EZH1, DYSF, SH3GL1, ARHGAP5, TIPIN, DYNC2I1, C16orf96, USP17L24, TACC3, CFAP276, BZW1, VPS26A, SSBP2, GRIN2A, RBM24, PRSS37, NGLY1, LMX1A, ACRBP, RPN1, AKAP9, EPM2A, TSPAN15, PITHD1, PICALM, ITPA, EVPL, ACE, DGKZ, OBSCN, DENND2D, EPB41L2, NRG1, CELF1, CPS1, MEIS2, DCAF17, FRYL, CERS5, DHFR, AARSD1, ZCCHC18, C6orf163, CACNA2D4, VTCN1, TAF12, FUT9, SYNDIG1L, MS4A8, ZBTB26, SMARCE1, HDAC9, HESX1, MSI1, TCP11, PRMT3, SLC30A9, C1orf167, ING5, ASB13, CORO2B, FCRL2, PPFIBP2, GPC1, CCDC137, GLI2, RHOU, POLR1C, KCNJ12, CLEC2L, MYO1B, DCAKD, IL12RB2, AP3B2, ZNF7, EXO1, C2orf42, PLXNB2, LBR, ARHGAP1, IL15, DOT1L, PCDH9, ACOX2, TAF11L5, SMIM23, MECR, PAPLN, COA1, MBD3, TLR5, POLR3A, CHRNA5, DPP6, TENM2, CPLX2, ECT2, ETV3L, HDDC2, TRAPPC2, SKIC3, ATP6V1H, CSMD2, MARK3, SLC1A3, PDZRN3, BCAP29, ARHGEF9, STXBP1, SLC37A3, NOD2, GLCE, STAT5B, RGS5, HELQ, CRYZL2P-SEC16B, PSG2, BTBD8, SIN3A, FXYD6, COL9A2, GIMAP7, C8B, TEX19, PRR5L, LOC107985567, BCAM, BRD1, RAB23, ZSCAN2, RGR, WDR6, SSR1, CDH5, TNK1, ROCK2, PITPNC1, COL11A1, LMBR1, KRT36, TP53BP2, FOXK2, YY1AP1, GIMAP5, ASAP2, NUP133, SMAD3, ADAMTS5, AK4, SEC61A2, TLCD3B, LLPH, FANCD2, UCKL1, SRSF9, POLR1F, PHACTR4, KLHL32, PHF21A, QTMAN, SCGB3A2, AK2, SYNJ1, C1orf35, MGAM2, XPNPEP1, CARS1, DIO2, OR4K5, HOMER2, REC8, FPR1, IL19, LMO1, PPP1R15B, SLC4A7, RAF1, DDX42, DISC1, PCGF6, VPS26C, FANK1, TRIM66, CCR2, GRAMD1B, HORMAD2, ASXL3, BRAF, SGSM3, SRGAP2, RHBG, RWDD2B, ZNF24, MTURN, ARIH2, CADM1, LTV1, PDIA5, CDHR2, MBNL2, TNFSF18, LAPTM5, COL13A1, MAP2, SPON2, HSD17B7, PCNX3, SNRPD3, CFAP44, RNF40, NFASC, ZNF595, CAMLG, ATP1A3, MRPS9, PXDC1, NBPF9, LRRFIP2, TAPT1, RAMP2, CABIN1, FNBP1, SCEL, TGM6, LZTFL1, TNPO2, PSMB5, DUSP18, MRPS26, GSDMA, MAPKAPK2, THBS1, CPSF7, TRIM11, LHX4, DEK, XAGE3, KIF22, PPP6R1, FNBP4, RFX5, C3orf85, DENND4C, TXNDC16, PDE4A, CDC42BPA, SLC22A23, ARL4AP5, CRIP2, MYPOP, LCN10, BCL11A, SACM1L, RCAN1, RAD54L2, PRICKLE2, DERPC, RAB3IL1, GRM6, DENND5B, OLIG1, GPRASP3, ABHD5, PHF19, LAMA1, SLC13A3, CPVL, SIPA1L1, ZSCAN26, C10orf88, PEMT, BCAS3, ABHD12, GABRB3, EMC1, STARD8, PDE2A, PIWIL4, TSPAN12, DCX, PEPD, XRRA1, DIS3, OPN3, VPS11, LINGO1, LHX8, ANXA4, PARP6, LEFTY2, TRMT13, CCT3, PATE1, ATXN1L, TGM4, PHF7, LPIN1, SNX12, LINGO4, OLFM2, B4GALT4, MRPL40, SORCS2, CEND1, FAM3D, TNXB, ATPAF1, NKX6-1, SEMA4B, FAM184A, NDUFS5, TMEM236, YWHAH, MARK2, EIF2D, IL16, GOSR2, CCDC85B, XYLT2, DNAAF10, C5AR1, CNN1, SYT14, MICAL3, SEPTIN8, DAB2IP, IDH3A, ST6GALNAC3, QARS1, TM9SF2, KIF1A, ANGPTL4, JAK1, ANKRD2, LZTR1, ZEB2, AKR7A2, SCARB1, PLA2G4C, PLAC1, TENM4, ANKRD6, STK24, CFAP221, CLIC1, IAH1, SEMA3B, WDCP, LPAR1, FLNA, CYLD, HCN3, SRSF10, MFNG, CTSF, PSG4, CIT, NME6, PARP14, SNTB2, WDR25, SPATS2L, IGSF9B, TRIOBP, MTF2, CPOX, KDM3B, FKBP10, CCDC144A, PBX1, DSC3, SARDH, SPIC, ZAP70, RARG, SMARCD3, MACROH2A2, TCP1, PKP3, CCDC200, S100A7A, ZNF48, DELE1, DCT, VEZT, EFHD1, IBA57, CARD19, ZNF23, TBC1D5, SLC12A8, CCDC141, H3-3B, TXNDC5, ZBTB7A, ASCC2, PWWP3A, FASTK, KIF5C, CYP4B1, WWP2, ALPI, TARS3, GART, GALNT14, ABLIM3, COPA, METTL8, GAPDH, PM20D1, GLOD4, SMOC2, DNAH14, ANKRD28, RPF1, HECTD4, SLC45A3, PRDM10, KRTAP19-7, SLC38A3, KLHL11, PDCD5, CTNND1, NCKAP1, IKBKG, RGS7, DOCK4, ZNF436, HSPG2, CEP170, FHOD3, SPATA31G1, XBP1, ENAH, KDM2B, PITPNA, DHODH, SDCCAG8, NFX1, ZDHHC14, IFT172, TVP23B, MYH15, NDUFA7, CIROZ, AFAP1, OR8D4, F12, LSM6, ANKS3, IFT43, CPEB1, C8A, PPCDC, VPS45, METTL23, HAP1, CLDN8, ITGB2, INTS2, VPS33A, GNGT2, KCNH2, TCEAL7, SKIL, SCN4B, CARMIL1, RARRES2, TBCB, MICALL1, RYR1, SETD2, ADGRV1, SEPTIN4, EML1, CHD4, TLE4, ELL, MB, KRT5, ARMC12, GPHN, ITCH, TAGAP, CDC27, MED12, OR2AJ1, SH3BP1, ETFDH, SETD4, CA3, RBM17, NOTCH1, KCTD3, USP45, LMO7, NFYC, PHGDH, TRIM16, VIPR1, AK5, CCDC50, MARCKSL1, NUCLEOLIN, LOC124901449, LSM14A, MLX, RAB40AL, TMEM244, MLLT10, REEP3, C1orf21, SPOCD1, RUNX2, GAGE12B, DUX4, FBXO28, ZFPM2, MPRIP, BORCS8, CRKL, AKT3, KIFC3, PUF60, SLC38A10, PARP12, TSACC, GGA1, NIFK, SORBS1, RNPEP, VAMP3, SMIM38, CD1A, RAB7A, TBC1D7, GPC3, TRIM24, BRCA1, FRMPD4, AKT2, PRPSAP1, WASF3, RASA1, PRR16, RIT1, RNF112, DGKK, COL6A1, IGFL3, LENG8, ABI3BP, LIPE, HMGCS2, CLEC4M, KDM5B, FLCN, CEPT1, MCOLN3, CACNA1D, ACER3, NDEL1, SLC28A2, TMEM40, ITGAV, NR3C2, LARP7, RTKN, RAB10, ENOX2, GALNT3, DYNC2H1, NIN, RAC2, NOSIP, PKNOX2, DCPH1, TAS2R1, RHOBTB3, SGSH, YPEL1, MIS18A, PDE10A, ATF6B, ZNF385B, PGM1, DENND2C, DDX46, PGLS, GRIP1, PRG4, RNPC3, DNM2, AKNAD1, SCAF4, NPAS1, RBM43, NPL, PTPN9, CYB561A3, TAFA4, HOOK1
Column: 41375_2025_2593_MOESM8_ESM.xlsx-EV-293T_C_R-Gene_name

Paper: PMC12133580
